Paper: PMC12647141
Source: Rummagene, which extracts columns of genes from supplementary tables. Genes are given as human symbols even where the study used another organism, and not in the table's order.

Column: 41467_2025_66611_MOESM10_ESM.xlsx-Fig4a-Well
Genes (24): ATP5PF BAG6 C2 C3 C4A C5 C6 C6orf47 C7 C9 CENPX CLIC1 F2 F3 F5 F7 F8 F9 GPANK1 MSH5 NDUFA2 PLEKHM1 PRB3 UBA7

Column: 41467_2025_66611_MOESM10_ESM.xlsx-SFig2a-Well
Genes (19): ARHGEF15 BAG6 C2 C3 C4A C5 C6orf47 CENPX DIO2 F10 F11 F2 F3 F5 F8 GPANK1 MAB21L3 PLEKHM1 UBA7
